Gene lists read by software from the paper's tables and supplementary files (Rummagene). Names were converted to human gene symbols, whatever the organism studied; row order is not kept.

Genes (111): ACTB, B2M, B3GAT1, BCL2, BTLA, CASP3, CCL5, CCR1, CCR5, CCR7, CD160, CD19, CD1A, CD2, CD27, CD274, CD28, CD3E, CD4, CD40, CD40LG, CD48, CD58, CD69, CD80, CD83, CD86, CD8A, CLEC9A, CR2, CSF1, CSF2, CTLA4, CXCR3, FAS, FASLG, FCER1A, FCER2, FOXP3, GAPDH, GATA3, GZMA, GZMB, GZMH, GZMK, GZMM, HAVCR2, HPRT1, ICAM1, ICOS, IDO1, IFNAR1, IFNG, IFNGR1, IFNGR2, IL10, IL10RA, IL10RB, IL12A, IL12B, IL12RB1, IL12RB2, IL13, IL17A, IL17RA, IL18, IL18R1, IL1B, IL2, IL23A, IL23R, IL25, IL27, IL2RA, IL2RG, IL4, IL4R, IL5, IL5RA, IL6, IL6R, IL7, IL7R, ITGA4, ITGAL, ITGAX, ITGB2, KLRG1, LAG3, LGALS9, MKI67, NCAM1, NOS2, PDCD1, PDCD1LG2, PGK1, PRF1, SELL, STAT1, STAT3, TBP, TBX21, TGFB1, TGFB2, TGFBR1, TGFBR2, TNF, TNFRSF14, TNFRSF1A, TNFSF10, XCR1
Column: Table_2.docx-0-Gene_Symbol
Caption: Click here for additional data file

Genes (17): BCL2, CASP3, CD2, CD28, CD40, CD40LG, CSF1, CSF2, FAS, IFNG, IL12RB1, IL12RB2, IL2, IL5, IL6, IL7, TNF
Column: Table_3.docx-0-Unnamed_0
Caption: Click here for additional data file

Paper: PMC8450343
